Paper: PMC8097959
Source: Rummagene, which extracts columns of genes from supplementary tables. Genes are given as human symbols even where the study used another organism, and not in the table's order.

Column: 13018_2021_Article_2445.nxml--Gene
Caption: ABI StepOnePlus System (Applied Biosystems, Warrington, UK). The primer sequences were shown in Table **2**  Rat primers used in quantitative PCR analysisIL-1βIL-6SOD1SOD2COL1HIF1AGAPDH
Genes (5): GAPDH, HIF1A, IL6, SOD1, SOD2
